Source: Rummagene, which extracts columns of genes from supplementary tables. Genes are given as human symbols even where the study used another organism, and not in the table's order.

Genes (56): ARID1A, ATN1, AVP, BBC3, C1QA, CCBE1, CDKN1A, CDKN2A, CFP, COL11A1, COL11A2, COL18A1, COL1A1, COL1A2, COL2A1, COL3A1, COL4A1, COL4A2, COL4A3, COL4A4, COL4A5, COL5A1, COL5A2, COL7A1, COL9A1, COL9A2, COL9A3, CRYGC, DLL3, ELN, EWSR1, FBLN5, FBN1, FGF2, FOXL2, FUS, GRN, HMGA2, HNRNPA1, HOXA10, HOXD11, IGFBP2, IGFBP6, JAG2, KMT2B, LGALS3, LOX, LPA, LTBP2, LTBP3, MN1, MT3, NOTCH3, NOTCH4, OXT, SRSF2
Column: pone.0284234.s002.xlsx-High_fEAA_fCEAA_and_disease-Unnamed_1

Genes (75): ACKR3, ADORA1, AGTR1, AGTR2, ANKH, BDKRB2, BPIFA2, CAV1, CAV2, CAV3, CCL20, CCR1, CCR2, CCR3, CCR4, CCR5, CCR6, CCR9, CD9, CDS1, CETP, CLN6, CLPTM1L, CNR1, CXCL12, CXCL9, CXCR2, CXCR4, CYP19A1, DPAGT1, FABP4, FADS1, FADS2, GJB2, GJB6, GRPR, HAVCR1, HTR2B, IL2, IL5, LEP, MAL, MC1R, MC4R, MUC2, NPS, NPY1R, NPY2R, OR51E1, PIGB, PIGM, PLN, PMP22, PROKR1, PROKR2, RPL6, S100A10, S100A8, S1PR1, SDHC, SERPINA1, SLC10A2, SLC10A7, SLC1A1, SLC1A2, SLC1A3, SLC31A1, SLC6A2, SRD5A3, SSTR2, TMEM216, UGT2B17, XK, ZDHHC13, ZMPSTE24
Column: pone.0284234.s002.xlsx-High_fEAA_fCEAA_and_disease-Unnamed_11

Genes (184): ABCA1, ADGRG2, AFM, AK7, AKAP4, AMH, AMHR2, ANOS1, APOA1, AR, AURKC, BMP4, BMP7, BNC2, BRAF, BRDT, BSCL2, CATSPER1, CATSPERE, CCDC141, CCDC39, CCDC40, CDC14A, CEP135, CEP290, CFAP43, CFAP44, CFAP69, CFTR, CHD7, CIMAP1B, CSTF2T, CYP11A1, CYP11B1, CYP17A1, CYP19A1, CYP21A2, DAZ3, DAZAP1, DAZAP2, DCC, DHH, DMC1, DMRT1, DNAAF19, DNAAF2, DNAAF4, DNAAF5, DNAH1, DNAH9, DNAI1, DNAI2, DNAJB13, DNMT1, DNMT3B, DPY19L2, DRC4, E2F1, ELOVL2, ERBB4, FANCA, FANCM, FATE1, FEZF1, FGF17, FGF8, FGFR1, FLNA, FSHB, FSHR, FSIP2, GALNTL5, GATA4, GGN, GH1, GNRH1, GNRHR, GSTM1, GTF2H3, HAUS7, HESX1, HOXD11, HS6ST1, HSD17B3, HSD3B2, HSF2, HYDIN, IL17RD, INSL3, JAG1, KDM3A, KISS1R, KLHL10, LHB, LHCGR, LRRC66, MAGEB4, MAMLD1, MAP2K2, MAP3K1, MC4R, MEI1, MEIOB, MKRN2, MNS1, MTOR, NANOS2, NLRP3, NNT, NOS1, NOTCH1, NR0B1, NR5A1, NRAS, NSMF, PANK2, PDHA2, PKD1, PLCZ1, PLEKHA5, PLK4, PLXNA1, PMFBP1, POLR3B, PRM1, PRM2, PROK2, PROKR2, PSMC3IP, PYGO2, RABL2B, RBMXL2, RBMY1A1, REC8, RELN, RNF220, RPS4Y2, RSPH1, RSPH3, RSPH9, RSPO1, SECISBP2, SEMA3A, SLC26A3, SLIT2, SOS1, SOX10, SOX2, SOX3, SOX8, SOX9, SPAG17, SPATA16, SPATS1, SPINK2, SPO11, SRA1, SRD5A2, SRY, STK36, STX2, SUN5, SYCE1, SYCP3, TAC3, TACR3, TAF4B, TDRD6, TDRD7, TDRD9, TEX11, TEX14, TEX15, TRIM37, TTLL5, UBE2B, UBR2, USP26, VAMP7, WDR11, WT1, XRCC2, ZMYND15, ZPBP
Column: pone.0284234.s002.xlsx-Multigenic_disease_statistics-Unnamed_2

Genes (138): AARS2, AIRE, ANOS1, ANXA5, AR, ATG7, ATG9A, ATM, AXL, BMP15, BRCA2, BUB1B, CCDC141, CCDC39, CHD7, CLPP, CPEB1, CYP17A1, CYP19A1, CYP21A2, DCAF17, DDX11, DIAPH2, DUSP6, EIF2B1, EIF2B2, EIF2B3, EIF2B4, EIF2B5, EIF4ENIF1, ERAL1, ERCC2, ERCC3, ERCC4, ERCC6, ESR1, ESR2, F2, F5, FANCA, FEZF1, FGF17, FGF8, FGFR1, FIGLA, FLRT3, FMR1, FOXL2, FSHB, FSHR, GALT, GDF9, GNRH1, GNRHR, H6PD, HARS2, HAX1, HFM1, HS6ST1, HSD11B1, HSD17B4, IL17RD, KHDC3L, KISS1, KISS1R, LARS2, LEP, LHB, LHCGR, LHX8, LMNA, MCM8, MCM9, MEI1, MKKS, MRPS22, MSH5, NBN, NLRP2, NLRP5, NLRP7, NOBOX, NR0B1, NR3C1, NR5A1, NSMF, NUP107, PADI6, PATL2, PGM1, PMM2, PNPLA6, POF1B, POLG, POLR3H, PPARG, PRLR, PROK2, PROKR2, PROP1, PSMC3IP, RCBTB1, REC114, REC8, RNF216, SALL4, SEMA3A, SGO2, SLC29A3, SMC1B, SOHLH1, SOHLH2, SOX10, SOX8, SPIDR, SPRY4, STAG3, SYCE1, SYCP3, TAC3, TACR3, TLE6, TOP6BL, TP63, TRIM37, TUBB8, TWNK, WDR11, WEE2, WNT4, WT1, XPA, XPC, XRCC4, ZAR1, ZP1, ZP2, ZP3
Column: pone.0284234.s002.xlsx-Multigenic_disease_statistics-Unnamed_7

Genes (114): ACAN, ADAMTS17, ANAPC13, ANKH, AR, ATR, ATRIP, B4GALT7, BCKDHB, BMP2, BMP6, BMPR1B, BRAF, CABLES1, CCDC8, CDC6, CDK10, CDK6, CDKN1C, CDT1, CEP152, COL10A1, COL11A1, COL11A2, COL1A1, COL2A1, COL9A1, COL9A2, COL9A3, COMP, CPAP, CRISPLD2, CTNS, CUL7, CYP19A1, DNMT3A, DOT1L, DVL1, DVL3, DYM, EFEMP1, EIF2AK3, ESR1, EZH2, FADS3, FAM111A, FANCA, FBLN5, FBN1, FGFR3, FZD2, GDF5, GHR, GHSR, HHIP, HMGA1, HMGA2, HRAS, IGF1, IGF2, IGFBP3, IHH, KCNQ1, LATS2, LCORL, LMNA, MATN3, MC4R, NCAPG, NFATC2, NFIX, NOG, NPR2, NPR3, NSD1, OBSL1, ORC1, ORC4, ORC6, PCNT, PITX1, PRKAR1A, PROP1, PTCH1, PTDSS1, PTPN11, PTPRM, RAF1, RIT1, ROR2, RPS6KA3, SCAPER, SF3B4, SHOX, SLC10A7, SLC26A2, SLC35D1, SLC7A7, SOS1, SOX9, SRCAP, STC2, STK11, TBX19, TBX2, TEAD1, TSEN15, VGLL2, VGLL3, VGLL4, WNT5A, ZBTB38, ZNF638, ZNFX1
Column: pone.0284234.s002.xlsx-Multigenic_disease_statistics-Unnamed_12

Genes (79): ADCY3, AFF4, AKR1C2, AKT1, ALMS1, ARL6, ARNT2, ATRX, BBIP1, BBS1, BBS10, BBS12, BBS2, BBS4, BBS5, BBS7, BBS9, BDNF, CCDC28B, CEP19, CEP290, CNR1, CPE, CREBBP, CUL4B, EHMT1, EP300, EZH2, GNAS, GPC3, GRPR, IER3IP1, IFT172, IFT27, INPP5E, ISL1, KSR2, LEP, LEPR, LRP2, LZTFL1, MAGEL2, MC3R, MC4R, MKKS, MKS1, MRAP2, NEUROG3, NIPBL, NPY, NPY1R, NPY5R, NR0B2, NSD1, NTRK2, OTP, OXT, PCSK1, PHF6, POMC, POU3F2, PPARG, PTEN, RAB23, RAI1, RASA1, RBMX, SDCCAG8, SH2B1, SIM1, TBX3, TMEM18, TMEM67, TRIM32, TTC8, TUB, UBE2A, VPS13B, WDPCP
Column: pone.0284234.s002.xlsx-Multigenic_disease_statistics-Unnamed_17

Genes (217): ACO2, ACTN4, AHNAK, ALB, AMBN, AMELX, ANXA1, ANXA2, ANXA4, ANXA8, APC, APOA1, APOA2, APOE, APP, ATP5MG, ATP6AP1, ATP6V0A1, ATP6V0D1, ATP6V1E1, AXIN2, BGN, C3, C5, C9, CALD1, CANX, CD248, CD44, CHID1, CLEC11A, CLEC3B, CLTC, COL11A1, COL12A1, COL17A1, COL1A2, COL2A1, COL5A1, COL5A3, COL6A1, CORO1A, COX5A, COX5B, CPB2, CRABP1, CRYAB, CSF1, CTNND1, CTSL, DCN, DLX3, DNAJC3, DPT, DPYSL2, DSG1, DSP, DSPP, ECM2, EDA, EDAR, EEF1G, EMILIN1, ENAM, ETFA, F10, FGA, FGFR1, FKBP7, FLNC, FSTL1, GNAS, GOT1, HABP2, HADH, HADHA, HK1, HNRNPA3, HNRNPH1, HNRNPU, HP1BP3, HRG, HSP90AB1, HSPA9, HSPB1, HSPG2, IMMT, ITGAV, JCHAIN, JUP, KLK4, KRT10, KRT13, KRT15, KRT3, KRT75, LAMA3, LGALS1, LGALS3, LMNB1, LRP1, LRP6, MB, MMP10, MMP2, MMP20, MSX1, MTCH2, MYH14, MYH9, MYO6, MYOF, NDUFB11, NDUFS1, NDUFS3, NPM1, NUCB1, NUCLEOLIN, ODAPH, OGDH, OGN, OLFML3, P4HA1, P4HA2, PAM, PAX9, PCOLCE, PDHB, PFN1, PHB2, PHEX, PKP1, PLG, PLS1, POSTN, PRDX2, PROS1, PTH1R, PTN, RARRES2, RPL12, RPL13, RPL13A, RPL15, RPL17, RPL18A, RPL22, RPL35, RPL7A, RPL9, RPLP0, RPN1, RPN2, RPS10, RPS13, RPS15A, RPS18, RPS26, RPS3, RPS3A, RPS4X, RPS8, RPSA, RRBP1, RUNX2, S100A10, S100A14, S100A4, S100A6, S100A8, SCRN1, SCUBE1, SDF4, SDHA, SEMA3D, SEMA3E, SERPINA3, SERPINC1, SERPIND1, SERPINE2, SET, SFRP1, SFRP2, SLC25A3, SLC4A1, SLIT3, SPARC, SPP1, SPTAN1, SRI, SSR1, STATH, TCN2, TFRC, TGFB1, TGFB2, TGFBI, THBS1, TKT, TLN1, TMED10, TNC, TNN, TPP1, TTR, TUFM, TXN, UBA1, UQCRC1, UQCRC2, UQCRFS1, VCAN, VCP, VDAC2, VIT, WNT10A, WNT10B
Column: pone.0284234.s002.xlsx-Multigenic_disease_statistics-Unnamed_22

Genes (717): A1CF, ABI1, ABL1, ABL2, ACKR3, ACSL3, ACSL6, ACVR1, ACVR1B, ACVR2A, AFDN, AFF1, AFF3, AFF4, AKAP9, AKT1, AKT2, AKT3, ALDH2, ALK, AMER1, ANK1, APC, APOBEC3B, AR, ARAF, ARHGAP26, ARHGAP35, ARHGAP5, ARHGEF10, ARHGEF10L, ARHGEF12, ARID1A, ARID1B, ARID2, ARNT, ASPSCR1, ASXL1, ASXL2, ATF1, ATIC, ATM, ATP1A1, ATP2B3, ATR, ATRX, AXIN1, AXIN2, B2M, BAP1, BARD1, BAX, BAZ1A, BCL10, BCL11A, BCL11B, BCL2, BCL2L12, BCL3, BCL6, BCL7A, BCL9, BCL9L, BCLAF1, BCOR, BCORL1, BCR, BIRC3, BIRC6, BLM, BMP5, BMPR1A, BRAF, BRCA1, BRCA2, BRD3, BRD4, BRIP1, BTG1, BTG2, BTK, BUB1B, CACNA1D, CALR, CAMTA1, CANT1, CARD11, CASP3, CASP8, CASP9, CBFA2T3, CBFB, CBL, CBLB, CBLC, CCDC6, CCNB1IP1, CCNC, CCND1, CCND2, CCND3, CCNE1, CCR4, CCR7, CD209, CD274, CD28, CD74, CD79A, CD79B, CDC73, CDH1, CDH10, CDH11, CDH17, CDK12, CDK4, CDK6, CDKN1A, CDKN1B, CDKN2A, CDKN2C, CDX2, CEBPA, CEP89, CHCHD7, CHD2, CHD4, CHEK2, CHIC2, CHST11, CIC, CIITA, CLIP1, CLP1, CLTC, CLTCL1, CNBD1, CNBP, CNOT3, CNTNAP2, CNTRL, COL1A1, COL2A1, COL3A1, COX6C, CPEB3, CREB1, CREB3L1, CREB3L2, CREBBP, CRLF2, CRNKL1, CRTC1, CRTC3, CSF1R, CSF3R, CSMD3, CTCF, CTNNA1, CTNNA2, CTNNB1, CTNND1, CTNND2, CUL3, CUX1, CXCR4, CYLD, CYP2C8, CYSLTR2, DAXX, DCAF12L2, DCC, DCTN1, DDB2, DDIT3, DDR2, DDX10, DDX3X, DDX5, DDX6, DEK, DGCR8, DICER1, DNAJB1, DNM2, DNMT3A, DROSHA, EBF1, ECT2L, EED, EGFR, EIF1AX, EIF3E, EIF4A2, ELF3, ELF4, ELK4, ELL, ELN, EML4, EP300, EPAS1, EPHA3, EPHA7, EPS15, ERBB2, ERBB3, ERBB4, ERC1, ERCC2, ERCC3, ERCC4, ERCC5, ERG, ESR1, ETNK1, ETV1, ETV4, ETV5, ETV6, EWSR1, EXT1, EXT2, EZH2, EZR, FAM131B, FAM135B, FAM47C, FANCA, FANCC, FANCD2, FANCE, FANCF, FANCG, FAS, FAT1, FAT3, FAT4, FBLN2, FBXO11, FBXW7, FCGR2B, FCRL4, FEN1, FES, FEV, FGFR1, FGFR2, FGFR3, FGFR4, FH, FHIT, FIP1L1, FKBP9, FLCN, FLI1, FLNA, FLT3, FLT4, FNBP1, FOXA1, FOXL2, FOXO1, FOXO3, FOXO4, FOXP1, FOXR1, FSTL3, FUBP1, FUS, GAS7, GATA1, GATA2, GATA3, GLI1, GMPS, GNA11, GNAQ, GNAS, GOLGA5, GOPC, GPC3, GPC5, GPHN, GRIN2A, GRM3, HERPUD1, HEY1, HIF1A, HIP1, HLA-A, HLF, HMGA1, HMGA2, HNF1A, HNRNPA2B1, HOOK3, HOXA11, HOXA13, HOXA9, HOXC11, HOXC13, HOXD11, HOXD13, HRAS, HSP90AA1, HSP90AB1, ID3, IDH1, IDH2, IGF2BP2, IGK, IKBKB, IKZF1, IKZF3, IL2, IL21R, IL6ST, IL7R, IRF4, IRS4, ISX, ITGAV, ITK, JAK1, JAK2, JAK3, JAZF1, JUN, KAT6A, KAT6B, KAT7, KCNJ5, KDM5A, KDM5C, KDM6A, KDR, KDSR, KEAP1, KIAA1549, KIF5B, KIT, KLF4, KLF6, KLK2, KMT2A, KMT2C, KMT2D, KNL1, KNSTRN, KRAS, KTN1, LARP4B, LASP1, LATS1, LATS2, LCK, LCP1, LEF1, LEPROTL1, LHFPL6, LIFR, LMNA, LMO1, LMO2, LPP, LRIG3, LRP1B, LSM14A, LYL1, LYN, LZTR1, MACC1, MAF, MAFB, MALT1, MAML2, MAP2K1, MAP2K2, MAP2K4, MAP3K1, MAP3K13, MAPK1, MAX, MB21D2, MDM2, MDM4, MECOM, MED12, MEN1, MET, MGMT, MITF, MLF1, MLH1, MLLT1, MLLT10, MLLT11, MLLT3, MLLT6, MN1, MNX1, MPL, MRTFA, MSH2, MSH6, MSI2, MSN, MTCP1, MTOR, MUC1, MUC16, MUC4, MUTYH, MYB, MYC, MYCL, MYCN, MYD88, MYH11, MYH9, MYO5A, MYOD1, N4BP2, NAB2, NACA, NBEA, NBN, NCKIPSD, NCOA1, NCOA2, NCOA4, NCOR1, NCOR2, NDRG1, NF1, NF2, NFATC2, NFE2L2, NFIB, NFKB2, NFKBIE, NIN, NKX2-1, NONO, NOTCH1, NOTCH2, NPM1, NR4A3, NRAS, NRG1, NSD1, NSD2, NSD3, NT5C2, NTHL1, NTRK1, NTRK3, NUMA1, NUP214, NUP98, NUTM1, NUTM2B, NUTM2D, OLIG2, OMD, P2RY8, PABPC1, PAFAH1B2, PALB2, PATZ1, PAX3, PAX5, PAX7, PAX8, PBRM1, PBX1, PCBP1, PCM1, PDCD1LG2, PDE4DIP, PDGFB, PDGFRA, PDGFRB, PER1, PHF6, PHOX2B, PICALM, PIERCE2, PIK3CA, PIK3CB, PIK3R1, PIM1, PLAG1, PLCG1, PML, PMS1, PMS2, POLD1, POLE, POLG, POLQ, POLR2A, POT1, POU2AF1, POU5F1, PPARG, PPFIBP1, PPM1D, PPP2R1A, PPP6C, PRCC, PRDM1, PRDM16, PRDM2, PREX2, PRF1, PRKACA, PRKAR1A, PRKCB, PRKD1, PRPF40B, PRRX1, PSIP1, PTCH1, PTEN, PTK6, PTPN11, PTPN13, PTPN6, PTPRB, PTPRC, PTPRD, PTPRK, PTPRT, PWWP2A, QKI, RABEP1, RAC1, RAD17, RAD21, RAD51B, RAF1, RALGDS, RANBP2, RAP1GDS1, RARA, RB1, RBM10, RBM15, RECQL4, REL, RET, RFWD3, RGPD3, RGS7, RHOA, RHOH, RMI2, RNF213, RNF43, ROBO2, ROS1, RPL10, RPL22, RPL5, RPN1, RSPO2, RSPO3, RUNX1, RUNX1T1, S100A7, SALL4, SBDS, SDC4, SDHA, SDHAF2, SDHB, SDHC, SDHD, SET, SETBP1, SETD1B, SETD2, SETDB1, SF3B1, SFPQ, SFRP4, SGK1, SH2B3, SH3GL1, SHTN1, SIRPA, SIX1, SIX2, SKI, SLC34A2, SLC45A3, SMAD2, SMAD3, SMAD4, SMARCA4, SMARCB1, SMARCD1, SMARCE1, SMC1A, SMO, SND1, SNX29, SOCS1, SOX2, SOX21, SPECC1, SPEN, SPOP, SRC, SRGAP3, SRSF2, SRSF3, SS18, SS18L1, SSX1, SSX2, SSX4, STAG1, STAG2, STAT3, STAT5B, STAT6, STIL, STK11, STRN, SUFU, SUZ12, SYK, TAF15, TAL1, TAL2, TBL1XR1, TBX3, TCEA1, TCF12, TCF3, TCF7L2, TCL1A, TEC, TENT5C, TERT, TET1, TET2, TFE3, TFEB, TFG, TFPT, TFRC, TGFBR2, THRAP3, TLX1, TLX3, TMEM127, TMPRSS2, TMSB4X, TNC, TNFAIP3, TNFRSF14, TNFRSF17, TOP1, TP53, TP63, TPM3, TPM4, TPR, TRA, TRAF7, TRB, TRIM24, TRIM27, TRIM33, TRIP11, TRRAP, TSC1, TSC2, TSHR, U2AF1, UBR5, USP44, USP6, USP8, USP9X, VAV1, VHL, VTI1A, WAS, WDCP, WIF1, WNK2, WRN, WT1, WWTR1, XPA, XPC, XPO1, YWHAE, ZBTB16, ZCCHC8, ZEB1, ZFHX3, ZMYM2, ZMYM3, ZNF331, ZNF384, ZNF429, ZNF479, ZNF521, ZNRF3, ZRSR2
Column: pone.0284234.s002.xlsx-Multigenic_disease_statistics-Unnamed_27

Paper: PMC11472945
